Source: Rummagene, which extracts columns of genes from supplementary tables. Genes are given as human symbols even where the study used another organism, and not in the table's order.

Genes (21): MRC1 MS4A4A CXCR4 CSF1R IL10 CXCL10 CCR7 CXCL12 CD36 SOCS1 IRF5 CLEC4A IL6 ROS1 CD14 MSR1 TSPO CCL2 CD86 CD163 VSIG4
Column: fgene-11-00663.nxml--Markers
Caption: correlated with the gene markers of TAMs, M2 macrophages, and monocytes (P < 0.01, **Table 1**)  Correlation analysis of the eight hub genes with immune markers of different macrophage phenotypes in TIMERCD86CD14CD16CCL2CD115CD206IL10INOSIRF5SOCS1CCR7TSPOROS1IL6CXCL10CXCL12MS4A4AMSR1CD36VSIG4DCIRCD184CD163

Paper: PMC7339942
